Paper: PMC6414783
Gene lists read by software from the paper's tables and supplementary files (Rummagene). Names were converted to human gene symbols, whatever the organism studied; row order is not kept.

Column: 41598_2019_40781_MOESM10_ESM.xlsx-miRNA_results-Table_S9
Caption: reference allele (G) and 5 miRNAs which could bind the alternate allele (A) (Table **S9**)  Table S9
Genes (6): IMP3 FAM32A TTC3 PRNP CCDC90B TYK2

Column: 41598_2019_40781_MOESM10_ESM.xlsx-miRNA_distribution-Table_S9
Caption: reference allele (G) and 5 miRNAs which could bind the alternate allele (A) (Table **S9**)  Table S9
Genes (7): TYK2 CCDC90B IMP3 FAM32A ANKRD16 PRNP TTC3

Column: 41598_2019_40781_MOESM9_ESM.xlsx-Significant_Correlation-Unnamed_4
Caption: 45 transcripts (ρ > |0.6| and q-value < 0.05) including 42 negative correlations (Table **S8**)  Table S8
Genes (41): AOX1 TYK2 POFUT4 ZNF613 TTC3 FOCAD ABHD4 SORBS1 IMP3 FAM229B PADI2 CCDC90B PRNP UNC93A GLOD4 MED14 BBS5 ATP5MG SLC29A2 IMMP2L PLK1 CREBZF ANKRD16 NUDT13 FRMD3 FAM32A ANXA5 SERBP1 ATL3 RNF121 MPC1 B3GALNT1 FBXO40 LRRC66 CST7 TRIM55 GMPS APMAP YBX3 ABLIM1 ZNF484
